Paper: PMC12524640
Gene lists read by software from the paper's tables and supplementary files (Rummagene). Names were converted to human gene symbols, whatever the organism studied; row order is not kept.

Column: ijms-26-09597.nxml-Table_7-Gene_1
Genes (16): TARDBP, APP, GRN, TYROBP, MAPT, CSF1R, PRNP, SERPINI1, VCP, CHMP2B, ITM2B, NOTCH3, PSEN1, TREM2, PSEN2, FUS
